Paper: PMC10268236 (part 1 of 2)
Gene lists read by software from the paper's tables and supplementary files (Rummagene). Names were converted to human gene symbols, whatever the organism studied; row order is not kept.

Column: pnas.2217122120.sd05.xlsx-Sheet1-ENSEMBL; pnas.2217122120.sd05.xlsx-Sheet1-SYMBOL
Caption: Dataset S05 (XLSX)  Click here for additional data file
Genes (672): ABCA12 ABCG2 ACTL8 ADAMTS1 ADAMTS14 ADAMTS9 ADORA2B AFF3 AHDC1 AIF1L AK4 AKAP6 ALKBH3 ANK1 ANKRD30B ANLN APBB1IP APLP1 APOBEC3B APOE APOL6 AR ARFGEF3 ARHGAP11A ARHGDIB ARHGEF28 ARHGEF37 ARHGEF40 ARMH4 ASF1B ASPM ATAD2 ATAD5 ATP8A2 ATP8B4 ATRNL1 AUNIP AURKA AURKB B4GALT4 BBC3 BDKRB1 BEX1 BICC1 BIRC5 BLM BRCA1 BRCA2 BRIX1 BTG2 BUB1 BUB1B C1R C1orf21 C5orf34 C5orf46 C6orf132 CABYR CACNA1A CADM4 CCDC15 CCDC198 CCDC68 CCDC71L CCDC9B CCNA2 CCNB1 CCNB2 CCNE2 CCNJL CD44 CD9 CDC20 CDC25A CDC25B CDC25C CDC42BPG CDC45 CDC6 CDC7 CDCA2 CDCA3 CDCA5 CDCA8 CDH10 CDH4 CDK1 CDK14 CDK6 CDKN1A CDKN2C CDKN3 CDT1 CDYL2 CELA2B CELSR1 CEMIP CENPA CENPE CENPF CENPI CENPK CENPM CENPN CENPQ CENPU CENPW CEP128 CEP55 CHAF1A CHD5 CHST1 CHST11 CILP2 CIP2A CIT CKAP2L CKS1B CKS2 CLDN1 CLDN6 CLSPN CLSTN2 CMBL CNNM1 CNTNAP3B COL11A1 COL25A1 COL4A1 COL4A2 COL4A5 COL7A1 COL8A1 COLEC12 CORO2B CPAP CPE CREB5 CSE1L CSMD2 CSMD3 CSPG4 CYFIP2 CYRIA CYTIP DAAM2 DBF4 DBNDD1 DCBLD2 DDIAS DDIT4L DDR1 DDX39A DENND5B DEPDC1 DEPDC1B DEPP1 DHFR DLGAP5 DLX1 DNAI3 DNAJC6 DNER DNM1 DOCK10 DOCK4 DPYSL4 DRAM1 DRD1 DRP2 DSCC1 DSN1 DSP DTL DTNA DUSP4 DUSP8 DYRK1B DYSF E2F2 E2F8 EBNA1BP2 EDA2R EDIL3 EDN1 EDNRA EEF1A2 EIF5A2 ELAPOR2 ELOVL2 EME1 EMP2 EPB41L3 EPB41L4B EPS8L2 ERCC6L ESCO2 EXO1 EXOSC8 EXTL1 F11R F2RL2 F3 FAM111B FAM131B FANCA FANCB FANCD2 FANCI FANCM FAR2 FAT3 FBLIM1 FBXO2 FBXO32 FBXO5 FDXR FEN1 FEZ1 FGF7 FGL2 FHOD3 FIGNL1 FIRRM FMN1 FNBP1L FOXC1 FOXC2 FOXD1 FOXM1 FRMD4A FRMD5 FRZB FST GABRA5 GAL GAL3ST3 GALNT14 GALNT3 GALNT5 GCLM GCNT2 GCNT3 GDF15 GDF5 GDF6 GINS1 GINS2 GINS3 GINS4 GK GLIS1 GMNN GNA14 GNAZ GNG4 GPATCH4 GPR161 GRB14 GRIK5 GSN GTSE1 H2AZ1 HAPLN1 HASPIN HAUS8 HBEGF HDAC9 HELLS HHAT HID1 HIRIP3 HJURP HMCN1 HMGB2 HMGN2 HMMR HNF1B HSBP1L1 HSD11B1L HSPG2 IGDCC4 IGF2 IGFBP2 IGFBP3 IGFBP5 IGSF1 IGSF3 IL13RA2 IL15RA IL6ST IL7 IL7R INHBA INPP5D INSYN2B IQGAP2 IRF6 ISYNA1 ITGA11 ITGA7 ITGB8 KALRN KBTBD11 KCND1 KCNK13 KCNK6 KDM4B KIAA1217 KIAA1549L KIF11 KIF14 KIF15 KIF18A KIF20B KIF22 KIF23 KIF24 KIF2C KIF3C KIF4A KIFC1 KIRREL3 KLF12 KLF5 KLHL24 KLHL3 KNL1 KNSTRN KNTC1 KREMEN1 KRT13 KRT33B KRTAP1-5 LACTB2 LDB3 LFNG LIFR LIN7A LIN9 LIPA LMNB1 LMTK3 LOXL1 LPAR1 LPCAT2 LRATD2 LRP1 LRR1 LRRN1 LSM5 LYAR LYNX1 MAB21L2 MAD2L1 MAGEH1 MAMDC2 MAN1A1 MAN1C1 MAP1LC3A MASTL MBNL3 MBP MCM10 MCM2 MCM3 MCM4 MCM5 MCM6 MCM7 MCM8 MDFI MDM2 MECOM MEGF6 MEGF8 MELK MEX3A MEX3B MFAP2 MFAP4 MGAM MIS18A MLPH MME MMP15 MMP24 MMS22L MN1 MT2A MTBP MTFR2 MXD4 MYH11 MYO1D MYOZ3 NBPF3 NCAPD3 NCAPG NCAPG2 NCAPH NDC1 NDC80 NEDD4L NEIL3 NEK2 NEK7 NETO1 NFATC4 NFE2L3 NHSL1 NID2 NKX2-6 NOTCH3 NOX4 NRG1 NRK NTM NTRK3 NUF2 NUP107 NUP35 NYNRIN OCIAD2 ODC1 OLFML2B ORC1 ORC6 PADI2 PAPSS2 PARD6G PARPBP PAX2 PBK PBXIP1 PCDHGB4 PCLAF PCOLCE2 PDE1C PDGFRB PEAR1 PFKFB4 PGAP1 PGAP4 PHLDA3 PIF1 PIK3CD PIK3IP1 PIK3R3 PKMYT1 PLA2G4C PLCH2 PLEKHG4B PLEKHG5 PLK1 PLK4 PLPPR3 PLXND1 PNP POC1A POLA1 POLE2 POLQ POSTN POU2F2 PPFIA4 PPM1H PRC1 PRDX6 PRIM1 PRIM2 PRKCZ PRLR PROK1 PRR11 PRR5L PSMC3IP PTCHD4 PTGER2 PTGER4 PTGES PTGFRN PTGS2 PTK7 PTN PTPRB PTPRD PTTG1 PTX3 PXYLP1 QPCT RAB27B RACGAP1 RAD1 RAD51 RAD51AP1 RAP1GAP2 RASL11A RASSF2 RASSF4 RBM24 REEP2 RFC2 RFC3 RFC4 RFC5 RFX7 RGS4 RGS5 RHBDF2 RHOBTB3 RHOJ RNF144B RNF152 RNF182 RNF208 RPA2 RPS4Y1 RRM1 RRM2 RRM2B RTTN SACK1D SAMD12 SAPCD2 SATB1 SCD5 SCN2A SCUBE3 SDK1 SEMA3A SEMA3D SEMA3F SERPINF1 SFRP1 SFRP2 SGIP1 SGO2 SH2D3C SH3RF2 SH3TC1 SHANK2 SHC3 SHCBP1 SHISA2 SHROOM4 SIM2 SIX1 SKA1 SKA3 SLC12A8 SLC37A1 SLC38A2 SLC44A5 SLC6A6 SLC7A14 SLC8A1 SLCO4A1 SLIT3 SMC4 SOCS3 SORBS2 SOWAHB SOX9 SP6 SPAG5 SPATA18 SPC24 SPINK6 SPINT1 SPX SRPX SSC5D ST6GAL1 ST6GAL2 STAC STAMBPL1 STIL STK32B STOM STX1B STX3 STXBP6 SUGCT SULT1C4 SVIL SYT1 SYT14 SYTL1 SYTL2 SYTL5 TANC2 TBX20 TCF19 TCIM TENM4 TENT5B TGFB2 TGFBR3 THBS2 TIMELESS TIMP1 TIPIN TK1 TLR4 TMEM132D TMEM25 TMEM35A TMEM86A TMEM8B TMEM97 TMLHE TMPO TNFAIP2 TNFRSF10D TNFRSF8 TNPO1 TOP2A TP53INP1 TPD52 TPPP TPX2 TRAIP TRIM22 TRIP13 TROAP TRPA1 TSPAN11 TSPAN14 TTK TTYH3 TUBA1B TUBA1C TUBB2B TXNRD1 UBASH3B UBE2C UBE2T UGT2B7 UHRF1 USP1 USP44 VANGL2 VCAM1 VRK1 WDHD1 WDR76 WNT2B WNT5A XRCC2 YPEL2 ZC4H2 ZFHX2 ZMAT1 ZMAT3 ZNF100 ZNF16 ZNF264 ZNF266 ZNF367 ZNF385A ZNF423 ZNF470 ZNF562 ZNF583 ZNF605 ZNF677 ZNF699 ZNF737 ZNF853 ZWILCH ZWINT

Column: pnas.2217122120.sd01.xlsx-TableS1-id
Caption: Dataset S01 (XLSX)  Click here for additional data file
Genes (24): ITGA1 ITGA10 ITGA11 ITGA2 ITGA2B ITGA3 ITGA4 ITGA5 ITGA6 ITGA7 ITGA8 ITGA9 ITGAE ITGAV ITGB1 ITGB1BP1 ITGB1BP2 ITGB3 ITGB3BP ITGB5 ITGB6 ITGB7 ITGB8 NMRK2

Column: pnas.2217122120.sd06.xlsx-Sheet1-Gene
Caption: Dataset S06 (XLSX)  Click here for additional data file
Genes (152): AKAP6 ANLN ARHGAP11A ARHGEF40 ASPM ATAD5 B4GALT4 BRCA2 BRIX1 BUB1 C5orf34 CCNA2 CCNJL CDCA2 CDK1 CENPE CENPF CENPI CENPK CENPQ CEP55 CIP2A COL4A1 COL4A2 COL8A1 COLEC12 CORO2B CSE1L DBF4 DDIAS DDX39A DEPDC1 DLGAP5 DSCC1 DSN1 EBNA1BP2 EDN1 EIF5A2 ELOVL2 FAM111B FANCB FAT3 FBLIM1 FGF7 FGL2 FIRRM FOXD1 FRMD4A FST GAL H2AZ1 HBEGF HMGB2 HMMR IGFBP2 IGFBP3 IL6ST IL7 IL7R IQGAP2 ITGA11 KIF11 KIF14 KIF18A KIF20B KIF23 KLF5 KNL1 LACTB2 LDB3 LIFR LIN7A LIPA LOXL1 LSM5 MAD2L1 MAN1A1 MAN1C1 MASTL MBNL3 MBP MDFI MDM2 MELK MFAP2 MFAP4 MLPH MME MMP24 MMS22L MN1 MYO1D NCAPG NCAPG2 NDC1 NDC80 NEK2 NEK7 NFATC4 NRG1 NTM NUF2 OCIAD2 ODC1 PARPBP PBK PHLDA3 PLK4 PLXND1 PNP POLQ POU2F2 PROK1 PRR11 PTGS2 PTK7 RAB27B RAD1 RAD51AP1 RASL11A RFC3 RHBDF2 RHOBTB3 RPS4Y1 RRM2B SAMD12 SEMA3A SFRP2 SGO2 SH3TC1 SHCBP1 SLC38A2 SMC4 SOX9 SPINK6 STIL STOM SYTL2 TGFBR3 TMEM97 TMPO TNFRSF10D TNPO1 TOP2A TPD52 TSPAN14 TTK TTYH3 UBASH3B USP1 VCAM1 ZWILCH

Column: pnas.2217122120.sd02.xlsx-Sheet1-ENSEMBL
Caption: Dataset S02 (XLSX)  Click here for additional data file
Genes (2179): AAK1 AASDHPPT AATF ABCC3 ABCD3 ABCE1 ABHD4 ACADVL ACAP2 ACLY ACOT7 ACTG1 ACTG2 ACTN1 ACTR1A ACTR6 ACVR2A ADA ADAM10 ADAM9 ADAMTS15 ADAMTS6 ADAMTSL2 ADGRG1 ADGRG6 ADISSP ADORA1 ADRM1 AFF4 AGAP3 AGPAT2 AGTPBP1 AHNAK AIDA AIFM2 AIP AK6 AKAP11 AKAP12 AKAP6 AKAP8L AKR1A1 AKR1B1 ALCAM ALDH1A1 ALDH3A2 ALDH6A1 ALDOA ALG10 ALG3 ALG6 ALKBH7 ALPK1 ALYREF AMMECR1 AMPD2 ANAPC11 ANAPC13 ANGPT1 ANGPTL4 ANKLE2 ANKRD12 ANKRD26 ANKRD34A ANKRD39 ANKRD54 ANKRD9 ANLN ANP32E ANTKMT ANXA1 ANXA6 AP1B1 AP1G1 AP1S1 AP1S2 AP1S3 AP2A1 AP2A2 AP2S1 AP4E1 APBA2 APBA3 APCDD1L API5 APOE APOOL APPBP2 APPL1 APRT AQP1 ARAF ARAP3 ARFGAP1 ARFGAP2 ARFIP1 ARFIP2 ARHGAP1 ARHGAP11A ARHGAP22 ARHGAP28 ARHGAP29 ARHGAP5 ARHGDIA ARHGEF1 ARHGEF40 ARL5B ARL6 ARL6IP1 ARL6IP5 ARL8B ARMC1 ARMC6 ARMC9 ARMCX3 ARPIN ARPP19 ARRB1 ARRDC3 ARRDC4 ARSK ARV1 ASAP2 ASCC2 ASCC3 ASL ASNSD1 ASPM ATAD3A ATAD3B ATAD5 ATF4 ATG101 ATG4B ATG4C ATG4D ATL3 ATOX1 ATP11C ATP13A1 ATP13A3 ATP2C1 ATP5F1D ATP5F1E ATP5IF1 ATP5MC1 ATP5MC2 ATP5MC3 ATP5ME ATP5MF ATP5MJ ATP5PO ATP6V0B ATP6V0D1 ATP6V1C1 ATP6V1F ATR ATRX AUP1 AURKAIP1 AXIN1 AZIN1 B4GALT3 B4GALT4 B4GALT6 BAD BAG1 BAG3 BAG6 BAX BBLN BBS10 BCAP31 BCAR1 BCAR3 BCAT1 BCL7C BCL9L BCLAF1 BCO2 BID BLOC1S1 BLOC1S6 BLTP1 BLVRB BMI1 BMP6 BNIP3L BOK BOLA3 BOP1 BORCS8 BPNT2 BRAT1 BRCA2 BRI3 BRIX1 BRMS1 BROX BTF3L4 BUB1 BZW1 C11orf68 C12orf57 C18orf54 C19orf53 C1orf122 C5orf22 C5orf34 C6orf62 C8orf82 CAAP1 CAB39 CACNA1C CACNA1H CACNA2D1 CACTIN CAMK2D CAND1 CAP1 CAPN1 CAPN2 CAPRIN1 CAPZA1 CAPZA2 CARD10 CARD19 CASD1 CASP4 CAV1 CAV2 CAVIN3 CBARP CBR1 CBX5 CCDC12 CCDC124 CCDC14 CCDC146 CCDC167 CCDC6 CCDC81 CCDC82 CCDC85B CCDC86 CCDC88A CCDC9 CCDC90B CCDC92 CCHCR1 CCL2 CCM2 CCN1 CCN2 CCNA2 CCNC CCND1 CCNG1 CCNG2 CCNJL CD151 CD164 CD1D CD274 CD2AP CD2BP2 CD320 CD46 CD47 CD63 CD82 CDC27 CDC34 CDC37 CDC42EP1 CDC50A CDCA2 CDCP1 CDH13 CDK1 CDK10 CDK18 CDK2AP2 CDK4 CDKN2A CDR2L CEBPB CELF2 CENPE CENPF CENPI CENPK CENPQ CENPT CENPV CENPX CEP15 CEP192 CEP350 CEP44 CEP55 CEP57 CEP57L1 CEPT1 CERK CETN3 CFAP97 CFL1 CFL2 CFTR CHAC1 CHCHD10 CHCHD5 CHCHD6 CHD9 CHIC1 CHIC2 CHML CHMP4B CHPF2 CHRM2 CHSY3 CIAO2B CIAPIN1 CIB1 CILK1 CIP2A CISD3 CIZ1 CKAP2 CKB CLASRP CLCN3 CLIC1 CLIC4 CLIP2 CLIP4 CLMB CLOCK CLPP CLPTM1 CLTA CLTB CLU CLUH CMPK1 CMTM3 CMTM6 CNN1 CNN2 CNOT7 COBLL1 COL16A1 COL27A1 COL4A1 COL4A2 COL4A6 COL6A1 COL6A2 COL8A1 COLEC10 COLEC12 COMMD1 COMMD10 COMMD4 COMMD5 COMMD8 COMT COPE COPRS COPS2 COPS4 COPS6 COPS7A COPS9 COQ4 CORO1B CORO2B COTL1 COX4I1 COX5A COX5B COX6A1 COX6B1 COX7A2 COX7B COX7C COX8A CPD CPLANE1 CPNE3 CPNE7 CREB3 CREB3L1 CRLF1 CRLS1 CRYAB CSDC2 CSE1L CSK CSNK1G2 CSRNP1 CSRP1 CST1 CST3 CSTB CTDNEP1 CTNNBL1 CTPS1 CTSD CTU1 CTU2 CTXN1 CUL2 CUL4B CUL5 CUTA CYBA CYBRD1 CYC1 CYCS CYP51A1 CYTH2 DAB2 DACT1 DAP DAP3 DAPK3 DAZAP1 DBF4 DBN1 DCAF10 DCBLD1 DCK DCLK2 DCLRE1A DCP2 DCPH1 DCTN3 DCUN1D1 DCUN1D4 DCXR DDA1 DDAH1 DDAH2 DDIAS DDRGK1 DDX39A DDX41 DDX54 DDX56 DEDD2 DEF8 DEK DENND1B DENND2A DEPDC1 DEPTOR DESI2 DGCR8 DGKZ DHX37 DIAPH3 DIO2 DKK3 DLD DLGAP4 DLGAP5 DLK1 DLST DMAC2 DMAP1 DMXL1 DMXL2 DNAJB14 DNAJC10 DNAJC13 DNM1L DNM2 DNMBP DNPH1 DOCK7 DPM2 DPP4 DPY19L1 DPY19L4 DPYSL2 DRAP1 DRG2 DSC3 DSCC1 DSEL DSG2 DSN1 DTWD1 DTWD2 DTX3L DTYMK DUS1L DUS3L DUSP1 DUSP23 DVL1 DYM DYNC2I2 DZIP3 EBNA1BP2 ECH1 ECHS1 ECI1 ECSIT ECT2 EDF1 EDN1 EEF1D EEF1E1 EEF2 EFEMP1 EFEMP2 EFHD2 EFTUD2 EGLN1 EHD1 EIF1 EIF2AK2 EIF2B2 EIF3B EIF3D EIF3E EIF3G EIF3I EIF3K EIF4EBP1 EIF5A2 EIF6 EIPR1 ELK1 ELK4 ELOB ELOVL1 ELOVL2 ELOVL5 ELP4 EMB EMG1 EML4 EMP1 EMP3 ENPP4 EPB41L5 EPHA2 EPHB2 EPHX1 EPN1 EPPK1 ERBIN ERCC1 ERCC2 ERGIC3 ERI1 ERI3 ERO1A ERRFI1 ETFRF1 ETS2 EVA1A EVL EXOC1 EXOC5 EXOSC1 EXOSC4 FAABTP FAAP20 FADS3 FAH FAM111B FAM117B FAM174C FAM3C FAM43A FAM50A FAM89B FAM91A1 FANCB FAR1 FARSA FAS FASN FASTK FASTKD2 FASTKD4 FAT1 FAT3 FAU FBL FBLIM1 FBRS FBRSL1 FBXL18 FBXL3 FBXW5 FCGRT FGF2 FGF7 FGFR1 FGL2 FHL1 FHL2 FHL3 FHOD1 FIBP FIP1L1 FIRRM FIS1 FJX1 FKBP8 FKTN FLAD1 FLNA FLNC FLRT3 FLYWCH1 FLYWCH2 FMNL3 FMR1 FOSL1 FOXD1 FOXL1 FOXP4 FPGS FPGT FRMD4A FRYL FSCN1 FSD1L FST FSTL3 FTH1 FTL FURIN FXR2 FXYD5 FYTTD1 FZD2 FZD3 FZD4 FZD8 G2E3 G3BP2 G6PD GABBR2 GADD45GIP1 GAL GALC GALK1 GALM GALNT7 GAR1 GAS2L3 GASK1B GATAD2A GCNT1 GCNT4 GDF7 GEN1 GET1 GET3 GET4 GFER GFPT2 GFUS GGA1 GIPC1 GLI2 GLMN GLO1 GLS GMFB GMIP GNA13 GNAI1 GNAQ GNAS GNB2 GNB4 GNG11 GNG12 GNG5 GNPDA2 GNPTG GOLGA4 GOLT1B GPAA1 GPAT3 GPBP1 GPC6 GPCPD1 GPD1L GPD2 GPI GPR180 GPS1 GPSM1 GPX4 GRAMD1A GRHPR GRINA GRK6 GRN GRWD1 GSKIP GSS GSTCD GSTM3 GSTP1 GTF2A1 GTPBP1 GTPBP8 GUCY1A1 GUF1 GUK1 GXYLT1 GYPC H2AZ1 H2BC12 H3-3A HACD2 HACD3 HARS1 HAT1 HAUS6 HBEGF HCFC1R1 HDAC5 HDAC7 HDGF HEATR5A HECTD1 HECTD3 HEG1 HES4 HES6 HGH1 HGS HIC1 HIF1A HIGD1A HINT1 HIPK3 HLA-A HLA-C HLTF HM13 HMGA1 HMGB2 HMMR HOMER3 HOXA13 HPCAL1 HPF1 HPRT1 HPS1 HRAS HS2ST1 HS3ST3A1 HSD17B10 HSD17B11 HSF1 HSPA13 HSPA1A HSPB1 HSPBP1 HSPE1 IBTK ID3 IDH3B IDH3G IER2 IER3 IER3IP1 IER5 IER5L IFFO1 IFI16 IFI27L2 IFIT1 IFNAR1 IFNGR2 IFRD1 IGFBP2 IGFBP3 IGFBP4 IGFBP7 IKBIP IL13RA1 IL18 IL1B IL27RA IL32 IL6ST IL7 IL7R IMPA1 INAFM1 INF2 ING5 INO80C INO80E INTS11 INTS15 IPO11 IPO7 IPO8 IQCJ-SCHIP1 IQGAP2 IRAK1 IREB2 IRF2BPL IRF3 ITFG1 ITGA1 ITGA11 ITGA5 ITGA6 ITGB3 ITGB3BP ITGB5 ITM2C ITPA ITPR1 ITPRIP JAZF1 JMJD6 JMJD8 JOSD2 JPT1 JUN JUNB JUND JUP KANK2 KAT2B KATNAL1 KATNBL1 KCNJ2 KCNK3 KCNMA1 KCTD11 KCTD12 KCTD9 KDELR1 KDM5C KIAA0586 KIF11 KIF14 KIF18A KIF20B KIF23 KIF2A KIF5B KIFC3 KITLG KLC1 KLF13 KLF2 KLF5 KLHL21 KNL1 KPNA3 KPNA4 KRAS KRI1 KRT10 KRT81 KXD1 LACTB2 LAGE3 LAMA3 LAMP2 LAMTOR1 LAMTOR2 LAMTOR4 LANCL1 LAPTM4A LARP4 LARP6 LDB3 LGALS1 LIFR LIG1 LIG4 LIMD2 LIMK1 LIN54 LIN7A LIN7C LIPA LMAN1 LMAN2 LMBR1 LMBRD2 LMF2 LONP1 LOX LOXL1 LPGAT1 LRATD1 LRBA LRIG1 LRP1 LRRC17 LRRC40 LRRC58 LRRC8A LRWD1 LSM10 LSM2 LSM4 LSM5 LSM7 LTBP1 LTBP2 LTBP4 LTN1 LUM LXN LY6E LYPLA2 LYRM2 LYRM4 LYSMD3 LZTFL1 LZTS1 MAD2L1 MAFK MALT1 MAN1A1 MAN1A2 MAN1C1 MAN2A1 MAN2C1 MANEA MAP1B MAP1S MAP2K2 MAP2K3 MAP3K11 MAP3K14 MAP3K20 MAP7D1 MAP9 MAPK8IP3 MARCHF4 MARCHF6 MARCHF7 MARCKS MARCKSL1 MARS1 MASTL MAZ MBNL1 MBNL2 MBNL3 MBOAT2 MBP MBTPS2 MCAT MCOLN1 MCRIP1 MCRIP2 MDFI MDGA1 MDH2 MDK MDM2 ME2 MEA1 MED15 MEF2D MEIS2 MELK MET METRNL METTL26 MEX3D MFAP2 MFAP4 MFSD12 MGAT4A MGAT4B MGLL MGP MICALL1 MICOS13 MICU3 MIGA1 MINDY2 MIS18BP1 MITF MLKL MLPH MLST8 MMD MME MMGT1 MMP10 MMP14 MMP16 MMP2 MMP24 MMP24OS MMS19 MMS22L MN1 MOB1A MOB4 MORF4L2 MOSPD1 MOSPD2 MPDU1 MPG MPST MRC2 MRPL10 MRPL12 MRPL14 MRPL20 MRPL21 MRPL23 MRPL28 MRPL34 MRPL36 MRPL37 MRPL4 MRPL41 MRPL42 MRPL43 MRPL51 MRPL52 MRPL54 MRPL55 MRPS10 MRPS12 MRPS15 MRPS2 MRPS21 MRPS26 MRPS34 MRPS7 MRTFA MSH2 MSMO1 MSN MT1E MT1X MTCH1 MTLN MTPN MTX1 MTX3 MUS81 MVB12A MVD MYADM MYBBP1A MYC MYDGF MYEF2 MYG1 MYH9 MYL6 MYL6B MYO1D MYO9B MYOCD MYRF MZT1 MZT2A MZT2B NAA10 NAA15 NAA38 NAA50 NADK2 NAE1 NAGK NAMPT NAPRT NAT14 NAT9 NAV1 NAXE NBEAL1 NCAPG NCAPG2 NCAPH2 NCKAP1 NCLN NCOA2 NCOR2 NCS1 NDC1 NDC80 NDFIP2 NDRG1 NDUFA1 NDUFA11 NDUFA12 NDUFA2 NDUFA3 NDUFA6 NDUFAF2 NDUFB10 NDUFB11 NDUFB2 NDUFB4 NDUFB7 NDUFB9 NDUFC2 NDUFS3 NDUFS5 NDUFS6 NDUFS8 NDUFV1 NECAP2 NEDD1 NEDD8 NEK1 NEK2 NEK7 NELFCD NELFE NEMP1 NENF NEO1 NFATC4 NFKB2 NFKBIA NFKBIB NFKBIE NFKBIZ NFYB NFYC NGF NGRN NHERF2 NHP2 NHSL3 NIBAN2 NICOL1 NIPA1 NIPBL NLE1 NLK NME1 NME3 NOB1 NOC2L NOC4L NOP10 NOP53 NOSIP NPM3 NPNT NPTX1 NPW NQO1 NR1D2 NR1H2 NR2F6 NR4A1 NREP NRG1 NRIP3 NRXN3 NSFL1C NSMF NSUN5 NT5C NT5C3B NT5DC2 NTHL1 NTM NTMT1 NTN4 NUAK2 NUBP2 NUCB2 NUCKS1 NUDC NUDT1 NUDT14 NUDT15 NUDT3 NUF2 NUFIP2 NUMA1 NUP210 NUP54 NUP93 NUS1 NXT1 OAF OAZ1 OCIAD1 OCIAD2 ODAD2 ODC1 ODF2L OGFRL1 OLR1 OPA1 OPN3 ORAI2 ORC3 ORC4 ORC5 OSBPL8 OSGIN1 OSMR OST4 OSTC OSTM1 OTUB1 OTUD1 OXCT1 P4HA1 P4HA2 PABIR2 PACS1 PAFAH1B3 PAG1 PAK2 PALM2AKAP2 PALS1 PAMR1 PANK3 PANX1 PANX2 PAPOLA PAQR3 PARK7 PARPBP PARVB PAXX PBK PBX1 PCBP1 PCDH1 PCDH7 PCDHGC3 PCYOX1 PDCD10 PDCD4 PDCL3 PDE5A PDLIM1 PDLIM2 PDLIM3 PDLIM4 PDLIM7 PDP1 PDXK PDXP PEG10 PEPD PERP PES1 PEX16 PEX6 PFDN1 PFDN2 PFDN4 PFDN5 PFKP PFN1 PGAP6 PGLS PGP PGRMC2 PHB1 PHB2 PHC2 PHF6 PHIP PHLDA2 PHLDA3 PHLDB1 PHPT1 PHTF2 PHYKPL PI4K2B PIGF PIK3C2A PIK3CB PIKFYVE PIM1 PIR PISD PITPNA PITPNM1 PITX1 PJA2 PKM PKN1 PKN2 PKP2 PLAU PLAUR PLCE1 PLD3 PLEK2 PLEKHM2 PLEKHO1 PLK3 PLK4 PLN PLOD2 PLP2 PLPP4 PLS3 PLXNB2 PLXND1 PM20D2 PMEPA1 PMF1 PML PMM1 PNMA2 PNP PNPLA2 PNRC2 POC1B POGLUT3 POLD2 POLE3 POLE4 POLQ POLR1F POLR2E POLR2F POLR2J POLR2L POLR2M POLR3D POLRMT POMGNT1 POP7 POR POT1 POU2F2 PPCDC PPIA PPIB PPIF PPIP5K2 PPM1D PPM1K PPP1CA PPP1CB PPP1CC PPP1R11 PPP1R12C PPP1R13L PPP1R14A PPP1R14B PPP1R15A PPP1R18 PPP2CA PPP2R1A PPP2R5E PPP3CA PPP3CB PPP4C PPP4R2 PPP4R3B PPP6C PPP6R1 PPP6R3 PQBP1 PRADC1 PRAF2 PRDX2 PRDX5 PRELID1 PREPL PRKAA1 PRKCI PRKCSH PRMT1 PROCR PROK1 PRPF31 PRPS1 PRR11 PRR9 PRRG1 PRSS3 PRXL2A PSD4 PSENEN PSIP1 PSMA1 PSMA7 PSMB3 PSMB4 PSMB5 PSMB6 PSMB7 PSMB9 PSMC3 PSMC4 PSMC5 PSMD10 PSMD12 PSMD2 PSMD3 PSMD4 PSMD8 PSME1 PSME2 PSMG3 PTBP2 PTBP3 PTGES2 PTGES3 PTGS1 PTGS2 PTK7 PTMS PTOV1 PTPN13 PTPRF PTPRN PTRH2 PUF60 PUS7L PXDC1 PXN QSER1 R3HCC1 R3HDM4 RAB10 RAB11B RAB11FIP1 RAB11FIP2 RAB11FIP5 RAB14 RAB27A RAB27B RAB30 RAB34 RAB6A RAB8B RABAC1 RABEP2 RABGGTA RACK1 RAD1 RAD17 RAD18 RAD21 RAD23A RAD51AP1 RAI1 RALGPS2 RALY RAMP1 RANBP6 RAP1GDS1 RAP2A RAP2C RAPGEF6 RARRES2 RASA3 RASGRP3 RASL11A RAVER2 RB1 RB1CC1 RBCK1 RBL1 RBM19 RBM42 RBM47 RBM7 RCN2 RECK REEP3 RELA RELB RESF1 REV3L REX1BD RFC3 RFK RFTN1 RFXANK RGMB RGS10 RHBDD2 RHBDF1 RHBDF2 RHOBTB3 RHOC RHOD RHOG RHOT1 RHOT2 RIC8A RIDA RIF1 RIMOC1 RLIM RMI1 RNASEH2C RNF126 RNF138 RNF139 RNF14 RNF141 RNF181 RNF25 RNF40 RNH1 RNPS1 RO60 ROMO1 ROR1 RP2 RPL10 RPL10A RPL11 RPL12 RPL13 RPL13A RPL18 RPL18A RPL19 RPL21 RPL22 RPL23 RPL23A RPL24 RPL27 RPL27A RPL28 RPL30 RPL31 RPL32 RPL34 RPL35 RPL35A RPL36 RPL36AL RPL37 RPL37A RPL38 RPL39 RPL4 RPL41 RPL6 RPL7A RPL8 RPLP0 RPLP1 RPLP2 RPS11 RPS12 RPS13 RPS14 RPS15 RPS15A RPS16 RPS18 RPS19 RPS19BP1 RPS2 RPS20 RPS21 RPS23 RPS24 RPS25 RPS26 RPS27 RPS27A RPS28 RPS29 RPS3 RPS4X RPS4Y1 RPS5 RPS6 RPS6KA3 RPS6KA4 RPS6KB2 RPS7 RPS8 RPS9 RRAD RRAS RRM2B RRP1 RRP12 RRP36 RRP7A RSPO2 RTCB RTL8A RTL8C RTN2 RUSC2 RUVBL2 S100A11 S100A13 S100A16 S100A6 SAC3D1 SACK1G SACM1L SAMD1 SAMD12 SAMD4B SAMD8 SAP18 SARS1 SART1 SASS6 SBDS SBSPON SC5D SCAF1 SCAMP1 SCAMP3 SCAND1 SCARB1 SCARF2 SCG2 SCN5A SCOC SCP2 SCYL1 SCYL2 SDF2L1 SDF4 SDHB SDHD SEC14L2 SEC23A SEC24A SEC61B SEL1L SELENOH SELENOI SELENOM SELENOW SEM1 SEMA3A SENP6 SEPTIN7 SEPTIN9 SERF2 SERINC1 SERINC3 SERPINB1 SERPINB9 SERPINE1 SERTAD1 SERTAD3 SESN2 SESN3 SETD7 SF3A1 SF3A2 SF3B2 SF3B4 SF3B5 SFRP2 SFXN3 SGF29 SGK1 SGMS2 SGO1 SGO2 SGPP1 SGTA SH2D4A SH2D5 SH3BGRL SH3BGRL3 SH3BP1 SH3BP4 SH3BP5L SH3GL1 SH3GLB2 SH3PXD2B SH3TC1 SHARPIN SHCBP1 SHKBP1 SHMT2 SHOC2 SIPA1 SIPA1L3 SIRT2 SIVA1 SKA2 SKP2 SLC10A3 SLC12A4 SLC12A9 SLC16A2 SLC16A7 SLC1A5 SLC20A1 SLC22A17 SLC25A22 SLC25A24 SLC25A28 SLC25A39 SLC25A46 SLC27A4 SLC30A7 SLC30A9 SLC35A3 SLC35A4 SLC35A5 SLC35B3 SLC35E4 SLC35F2 SLC35F5 SLC35H1 SLC38A1 SLC38A12 SLC38A2 SLC38A9 SLC39A10 SLC39A13 SLC39A8 SLC3A2 SLC43A1 SLC4A2 SLC4A4 SLC52A2 SLC5A6 SLC6A8 SLC75A1 SLC7A5 SLC9A1 SLF1 SLF2 SLIRP SLX9 SMAD7 SMAGP SMARCA4 SMARCA5 SMARCAD1 SMARCD3 SMC2 SMC4 SMCHD1 SMG5 SMG9 SMIM14 SMIM15 SMN1 SMTN SMURF1 SNAPC4 SNCB SND1 SNF8 SNRNP25 SNRNP48 SNRPA SNRPB SNRPD2 SNRPF SNU13 SNX14 SNX17 SNX5 SNX6 SNX7 SOAT1 SOCS1 SOCS2 SORT1 SOS1 SOX17 SOX4 SOX9 SP140L SPAG7 SPATA33 SPCS3 SPEG SPINK6 SPOCD1 SPOPL SPPL2A SPRY2 SPRY4 SPRYD3 SPSB1 SQSTM1 SRA1 SRF SRM SRP54 SRP9 SRSF1 SRSF10 SRSF9 SRXN1 SSBP4 SSNA1 SSR2 SSR4 SSU72 SSX2IP ST6GALNAC4 STAG1 STAG2 STARD10 STARD3 STAT1 STC2 STIL STIP1 STK10 STK26 STOM STOML2 STRA6 STRADB STRN4 STT3B STUB1 STX4 STYX SUPT5H SUV39H2 SUZ12 SVEP1 SYDE1 SYMPK SYNC SYNCRIP SYNE1 SYNGR2 SYNPO2 SYPL1 SYT7 SYTL2 SZRD1 TAF10 TAF1D TAF9B TAGLN TAGLN2 TAGLN3 TALDO1 TANGO2 TAOK1 TAP1 TARBP2 TASOR TAX1BP1 TBC1D10A TBC1D10B TBC1D17 TBC1D2 TBC1D23 TBCB TBCEL TBKBP1 TBL1XR1 TBL3 TBX18 TBX2 TBX3 TCAF1 TCF25 TCF3 TDG TEAD3 TECR TERF1 TFAM TFE3 TFPI TFRC TGFB1 TGFB1I1 TGFBI TGFBR1 TGFBR3 THAP12 THAP4 THAP5 THOC5 THOP1 TICAM1 TIFA TIMM10 TIMM13 TIMM17B TIMM50 TIMM8B TIMP1 TIPRL TKT TLCD4 TLE5 TLN1 TLN2 TLNRD1 TM4SF1 TM9SF3 TMED2 TMED3 TMED5 TMED7 TMED9 TMEM106B TMEM11 TMEM120A TMEM123 TMEM128 TMEM132A TMEM134 TMEM135 TMEM147 TMEM158 TMEM161B TMEM167A TMEM181 TMEM184A TMEM192 TMEM208 TMEM222 TMEM258 TMEM259 TMEM263 TMEM47 TMEM51 TMEM64 TMEM65 TMEM97 TMPO TMSB10 TMT1A TMTC1 TMTC2 TMTC3 TMX3 TMX4 TNFRSF10D TNFRSF12A TNFSF15 TNIP1 TNIP2 TNPO1 TNS1 TOM1 TOMM34 TOMM40 TOMM5 TOMM7 TOMM70 TOP1MT TOP2A TOP2B TOR4A TP53I3 TPBG TPD52 TPI1 TPM1 TPM2 TPRA1 TPST2 TRABD TRAF3 TRAF4 TRAF7 TRAM1 TRAP1 TRAPPC1 TRAPPC2L TRAPPC8 TRHDE TRIB3 TRIM11 TRIM2 TRIM28 TRIM47 TRIM59 TRIM69 TRIM8 TRIP11 TRIP6 TRIQK TRIR TRMT1 TRMT112 TRMT1L TRNP1 TRPM7 TSC22D3 TSHZ1 TSLIG3C TSNAX TSPAN14 TSPAN4 TSR3 TSSC4 TTC21B TTK TTLL12 TTYH3 TUBA1A TUBA4A TUBB6 TUBGCP2 TUFM TWF1 TWF2 TWSG1 TXNDC17 TXNDC5 TXNIP TXNL4A TYW5 U2SURP UBA3 UBA52 UBA6 UBALD1 UBASH3B UBB UBC UBE2B UBE2D1 UBE2I UBE2J2 UBE2K UBE2M UBE2S UBE2V2 UBE2W UBE3A UBL4A UBL5 UBLCP1 UBTD1 UBXN1 UBXN6 UBXN7 UCHL1 UCHL5 UCK2 UEVLD UFD1 UFL1 UGCG UGDH UGGT2 UHMK1 UNC45A UPP1 UQCC2 UQCC3 UQCRC1 UQCRH UQCRHL UQCRQ URM1 USE1 USF2 USO1 USP1 USP12 USP14 USP16 UTRN UXT VAC14 VAMP3 VASP VAT1 VBP1 VCAM1 VDR VEGFA VEGFB VGF VOPP1 VPS13A VPS13C VPS26A VPS28 VPS35 VPS51 VPS72 VTA1 WASHC4 WDFY1 WDR1 WDR13 WDR18 WDR74 WTIP XIRP1 XPO1 XPO4 XRN1 XRN2 YAP1 YBX1 YIF1A YIF1B YJU2 YOD1 YTHDC2 YTHDF3 YWHAZ ZBED5 ZBTB1 ZBTB17 ZBTB41 ZBTB45 ZBTB7B ZCCHC3 ZDHHC2 ZFAND2B ZFP30 ZFP36L1 ZFP91 ZFPM1 ZFYVE16 ZFYVE21 ZKSCAN8 ZMIZ2 ZMPSTE24 ZMYM1 ZNF148 ZNF22 ZNF316 ZNF358 ZNF37A ZNF414 ZNF451 ZNF469 ZNF518A ZNF519 ZNF579 ZNF598 ZNF654 ZNF672 ZNF680 ZNF703 ZNF771 ZNF777 ZNF787 ZNF804A ZNF83 ZNF865 ZNF888 ZNF92 ZNHIT1 ZNRD2 ZPR1 ZRANB2 ZWILCH ZYG11B ZYX
